Paper: PMC10187459
Gene lists read by software from the paper's tables and supplementary files (Rummagene). Names were converted to human gene symbols, whatever the organism studied; row order is not kept.

Column: media-1.xlsx-Supplementary_Table_description-Table_number
Caption: a list of excluded studies along with their justification for exclusion is presented in **Supplementary Table 1**
Genes (7): CD82, CRYBG1, DENND2B, KLF6, MMP11, SDCBP, ST7

Column: media-1.xlsx-ST5-Unnamed_2
Caption: a list of excluded studies along with their justification for exclusion is presented in **Supplementary Table 1**
Genes (66): ADM, APCS, CCL11, CCL14, CCL16, CCL17, CCL2, CCL20, CCL22, CCL24, CCL25, CCL27, CCL3, CCL4, CCL5, CCL7, CCL8, CLEC11A, CRP, CSF1, CX3CL1, CXCL1, CXCL10, CXCL11, CXCL16, CXCL5, CXCL6, CXCL8, CXCL9, EGF, F2, FGF23, FGF7, FGG, HGF, HP, ICAM1, IL12RB2, IL16, IL17D, IL17RA, IL17RD, IL18, IL1R1, IL1R2, IL1RN, IL23R, IL27RA, IL2RA, IL2RB, IL33R, IL36R, IL6R, IL6ST, IL7R, MBL2, MIF, PGF, SAA1, SAA2, SELE, SERPINC1, SERPINE1, TNFSF10, VEGFA, VEGFC
